Paper: PMC10557631 (part 4 of 6)
Source: Rummagene, which extracts columns of genes from supplementary tables. Genes are given as human symbols even where the study used another organism, and not in the table's order.

Column: media-1.xlsx-TableS8_-_TableS8_Gene_module_l-Unnamed_36
Caption: From 11 marmosets (**TableS1**)
Genes (54): ALG5 ANKLE1 ATP2A1 CAMSAP3 CCDC174 CHID1 CKAP2L CSF1 DGAT1 DLEC1 ENDOG EPC1 FAM53C FBXO6 FFAR4 GTPBP8 HAUS1 HSPA14 ILKAP IP6K2 IQCN JKAMP KIAA0319L KYAT3 MBTD1 MPI NDUFAB1 NGDN PRTFDC1 PTPN9 QSOX2 RBM18 RHOT1 RPAP1 SEMA4D SETDB2 SH2D6 SIKE1 SNCB TASOR TCEA2 TCERG1L TIGD7 TM2D2 TWSG1 URI1 VMO1 WBP1 WDR17 YAE1 ZNF154 ZNF24 ZNF397 ZNF805

Column: media-1.xlsx-TableS8_-_TableS8_Gene_module_l-Unnamed_37
Caption: From 11 marmosets (**TableS1**)
Genes (52): ACSF2 ANKFY1 APEH APH1B BUB1B CCT6A CD44 COL16A1 CSTA DDX56 DENND3 ECPAS FAM117A FAM89A FAR1 FGFR1OP2 GNAQ HSCB IRF5 JADE1 LPCAT2 MBTPS1 MROH1 MRPL42 NDC1 NDFIP1 NFATC1 NPTN PAFAH2 PCDH15 PCGF1 PCSK5 PEAK1 PNPT1 POGLUT1 POLB PPCDC RELA SETD9 SHISAL2A SKAP1 SLC6A9 SLC8A2 SRC TIPRL TMED1 TRIM17 TSEN15 TXLNB WARS1 WDR75 ZNF592

Column: media-1.xlsx-TableS8_-_TableS8_Gene_module_l-Unnamed_38
Caption: From 11 marmosets (**TableS1**)
Genes (36): ARHGAP11A ATP8A1 BCL2L14 CDC73 CMPK2 CYRIB DCTN3 DOCK9 EIF3E FRY FZD3 GPBP1 HIBADH HP1BP3 ICE1 NDRG1 NKTR NODAL NT5DC1 OAS3 ODAD1 OGFR ORC5 PDLIM3 PKNOX1 PRSS23 PTPRG RASAL2 RNF19A RO60 TMEM154 TMEM181 TRIM29 UBALD1 UBN1 WDR70

Column: media-1.xlsx-TableS8_-_TableS8_Gene_module_l-Unnamed_39
Caption: From 11 marmosets (**TableS1**)
Genes (43): ALKBH6 BABAM2 CCDC6 CD5 CDK13 CIB3 CIC DIP2B DNAJC10 EGFR EPC2 FAM81B FNDC3B GML GTF2A2 IL12RB2 KARS1 LDB1 MTFR1L NCAPH2 NOC3L NPM3 NR2C2 NUP37 OPA1 PAK3 PDK2 PHPT1 POC5 PTGIR PTPN21 RAB21 RAMP1 RARA RILPL2 RUNX1T1 SHBG TGM2 TPST2 UFL1 VWDE ZDHHC13 ZNF12

Column: media-1.xlsx-TableS8_-_TableS8_Gene_module_l-Unnamed_41
Caption: From 11 marmosets (**TableS1**)
Genes (34): ACAP2 ACOX1 ADD1 C9orf72 CACNB2 CCHCR1 CDO1 CHMP7 CYSRT1 DTNBP1 EML3 GALNT2 HTATSF1 KATNAL2 LRRC66 MED12 MRPL3 NFKBID PCYT1A POLR3C POMGNT1 RNF5 SDHA SGSM2 SLC1A1 SMC6 SURF1 TBL3 THAP1 UBE2G1 WWC3 ZDHHC4 ZFYVE27 ZNF221

Column: media-1.xlsx-TableS8_-_TableS8_Gene_module_l-Unnamed_42
Caption: From 11 marmosets (**TableS1**)
Genes (31): ADCY9 ADGRL1 ARID1A CHCHD5 DNMT3A FASTKD2 GPR141 IDH3G KCNU1 KLC4 KLHDC9 MAF MFHAS1 MRPL38 MS4A15 PKMYT1 POFUT1 RABGGTA RBPMS2 SGTB SH3PXD2B SLC27A2 SLC30A5 SNX1 SPAG7 TANC1 TANGO2 THAP4 TIMM50 VWA3A WAPL

Column: media-1.xlsx-TableS8_-_TableS8_Gene_module_l-Unnamed_43
Caption: From 11 marmosets (**TableS1**)
Genes (1011): AACS AAMDC AAMP AARS1 ABCC5 ABCG4 ABHD8 ABL1 ABTB1 ACADM ACADS ACHE ACOT13 ACSL4 ACTL6B ACTR10 ACTR1A ACTR2 ACVR1B ADAM15 ADCK2 ADCK5 ADGB ADM ADNP ADSL AFTPH AGAP3 AGBL5 AHRR AIFM1 AIP AKAP11 AKAP13 AKAP8L AKIP1 AKIRIN1 AKT3 ALAS1 ALG8 ALKBH7 AMFR AMPD2 AMPH ANK1 ANK2 ANKRD18B ANKRD29 ANKRD33B ANKRD46 ANKRD9 ANKS3 ANTKMT AP1M1 AP2A1 AP2B1 AP3B1 AP3M2 APLP2 APOLD1 APP ARF4 ARF5 ARHGAP35 ARHGDIA ARHGDIG ARHGEF7 ARL16 ARL8B ARSA ASB8 ASH1L ASIC3 ASPH ASPSCR1 ATG2B ATL1 ATP13A2 ATP1A1 ATP1B1 ATP2A2 ATP5F1C ATP5F1D ATP5MC1 ATP5PB ATP6AP2 ATP6V1A ATP6V1B2 ATP6V1C1 ATP6V1H ATPAF1 AZIN1 B4GALNT4 B4GALT2 B4GALT6 BAG1 BAHD1 BCCIP BCL2L1 BCL7C BCS1L BLOC1S2 BOLA1 BOLA3 BRSK1 BSCL2 BSDC1 BUB3 BZW1 C12orf57 C12orf76 C18orf63 C3orf18 C6orf136 CACNA2D3 CACNG2 CADM3 CALY CAMK2B CANX CAPN1 CAPN5 CAPZA2 CBARP CBX4 CBX6 CBX7 CC2D1A CCDC124 CCDC127 CCDC25 CCDC9 CCNDBP1 CCNL2 CCSAP CCT2 CD99L2 CDC14B CDC27 CDC42EP5 CDC42SE2 CDK14 CDK16 CDK5 CDK5RAP3 CDKN2D CEP112 CEP15 CERCAM CERK CFAP36 CFAP61 CGREF1 CGRRF1 CHMP1A CHMP2A CHMP5 CHN1 CHPF CIAO2B CIAPIN1 CIMIP4 CIRBP CLCN4 CLINT1 CLIP2 CLIP3 CLK1 CLN6 CLPP CLPTM1 CLSTN1 CLSTN3 CMPK1 CNIH1 CNNM1 COASY COL21A1 COL4A6 COLQ COMMD8 COMMD9 COPB1 COPE COPG1 COPS7A COQ10B COQ4 COX7A2L CPO CREBL2 CREM CRH CRMP1 CRTC3 CSNK1D CSTPP1 CTIF CTNND1 CTTN CUEDC2 CUL7 CYREN CYSTM1 DACT3 DAD1 DCAF15 DCUN1D5 DDIT4 DDX1 DDX39B DDX3X DDX41 DDX47 DDX49 DDX5 DENND4B DGCR2 DGUOK DHX36 DHX38 DHX9 DIPK1A DIPK1B DKK3 DLGAP4 DMAC1 DMXL2 DNAAF9 DNAJB4 DNAJB6 DNAJC16 DNAJC24 DNAJC27 DNAJC6 DNAJC7 DNM2 DNPEP DPP8 DRAP1 DSTN DUSP12 DUSP8 DVL3 DYNC1I1 DYNC2I2 DYRK1A DYRK1B DYSF EAPP EBF2 EBF4 EBP ECSIT EDEM3 EEF1A2 EFR3A EGLN3 EIF2B2 EIF2B5 EIF4G1 ELL ELMO1 ELOC ELOVL4 EMC4 EMC9 EML2 ENO2 ENTPD4 ENTREP2 EPHA3 EPS15L1 ERBIN ERCC1 ERCC2 EREG ERLEC1 ESRRA ESRRG ETS2 EXOC1L EXOSC1 EXTL3 FAAH FAIM2 FAM13B FAM149B1 FAM171A2 FAM171B FAM174A FAM241B FAM50A FAM8A1 FBXL15 FBXL17 FBXL6 FBXO22 FBXO9 FBXW11 FBXW5 FCSK FDXR FEM1B FIBCD1 FIBP FIS1 FKBP3 FLOT2 FNDC5 FOXJ3 FOXO4 FSAF1 FTO FUBP1 G6PC3 G6PD GABBR1 GABBR2 GABPB1 GABRA1 GABRA3 GABRD GABRG2 GADD45GIP1 GALE GDAP1 GDAP1L1 GDE1 GDI1 GDI2 GDPD1 GET1 GET4 GGNBP2 GGT7 GIGYF1 GLRB GMPPA GNAO1 GNAZ GNB1 GNPDA2 GOLPH3L GOT1 GPAA1 GPBP1 GPI GPS1 GRID2 GRINA GRIPAP1 GRK2 GSK3B GTF2E2 GTF2I GTF3A GUK1 H2AZ1 HABP4 HACD3 HACL2 HAGHL HAPLN4 HAPSTR1 HARS1 HBB HCN3 HDAC2 HDAC5 HDAC6 HDGFL2 HDGFL3 HECTD1 HERPUD2 HID1 HIKESHI HIPK3 HLF HOOK3 HRAS HS1BP3 HSD17B10 HSPA12A HYI IARS1 ICA1 ID2 IDH3B IFI27L2 IFT22 IFT74 IK IMMT INO80E INSYN1 INTS14 INTS2 IPO7 IQSEC1 IQSEC3 IRGQ ISOC1 ITFG1 ITPK1 IZUMO4 JADE2 JMJD6 JUN KAT14 KATNB1 KCNA2 KCNC2 KCNC4 KCNJ9 KHK KHNYN KIAA0232 KIAA0753 KIDINS220 KIF1C KIF21A KIFAP3 KLC1 KLHDC8A KLHL12 KLHL29 KLHL7 KLHL8 KRTCAP2 L3HYPDH LAS1L LGI2 LHFPL4 LIMK1 LIN7B LITAF LMAN2 LMBRD1 LONP1 LPCAT4 LRFN1 LRFN3 LRIF1 LRP3 LRRC20 LRRC38 LRRC49 LRWD1 LSM5 LUC7L MAGED1 MAIP1 MALL MAN2C1 MANEA MAP2 MAP2K4 MAP2K5 MAP6 MAP7D2 MAPK10 MARCHF11 MARCHF4 MARCHF5 MARCHF6 MARF1 MARK4 MAST1 MATK MAX MCF2 MED10 MED21 MED25 MED27 MEF2A METTL26 MEX3D MFN2 MGST3 MIB2 MICAL1 MKKS MKRN1 MKS1 MMGT1 MNT MPDU1 MPG MPP1 MPPE1 MRI1 MRPL19 MRPL37 MRPL51 MRPL55 MTCH1 MTHFD1 MTMR1 MTMR6 MTMR9 MTRF1L MTX2 MYBBP1A MYCBP2 MYG1 MYL12B MYO9B MYT1L MZT1 NAA10 NAA60 NALCN NANS NAP1L4 NAPA NAT10 NAXD NCDN NCEH1 NCOA7 NCOR2 NDUFA10 NDUFA12 NDUFA13 NDUFA3 NDUFA6 NDUFA8 NDUFAF1 NDUFB3 NDUFB5 NDUFB7 NDUFS2 NDUFS3 NDUFS4 NDUFS8 NDUFV1 NEFH NEFL NEFM NELL2 NFKBIL1 NFU1 NIPAL2 NISCH NLE1 NOP14 NOP16 NOXA1 NPEPPS NR1H2 NR2C2AP NRDC NRIP3 NRXN2 NSDHL NSF NSFL1C NSUN2 NSUN5 NT5M NTAQ1 NTS NUCLEOLIN NUDC NUDT14 NUDT16 NUDT21 NYAP1 OAT OBSL1 OCIAD1 OCRL ODC1 OGA OGDHL OGFOD3 OPLAH OPN3 OPRM1 OTUB1 OVCH1 OVOL2 OXR1 PA2G4 PACSIN1 PACSIN2 PAK1 PAM16 PAPOLA PAPSS1 PARP6 PAXX PCCB PCDHAC2 PCSK1 PCSK1N PDCD6IP PDE4DIP PDHA1 PDHX PDIA6 PDZD11 PEG3 PELP1 PER1 PES1 PFDN6 PGRMC2 PHAX PHB1 PHF24 PHLDB2 PHOSPHO1 PHOSPHO2 PHYH PIANP PIBF1 PIGK PIGS PIK3CB PIN4 PINK1 PINLYP PINX1 PIP4K2B PKDCC PKN1 PLEKHG4B PLEKHJ1 PLIN1 PLPP7 PMPCA PNKD PNPLA7 PNPLA8 PNPO POFUT4 POGLUT2 POLD2 POLE4 POLR2F POLR2G PPAN PPARGC1A PPCS PPM1A PPM1F PPM1G PPME1 PPOX PPP1R35 PPP1R9B PPP2R2C PPP2R5D PPP3CB PPP4C PPP4R2 PPP6R1 PPP6R3 PQBP1 PRKACB PRKAR1A PRKCI PRKCZ PRPF19 PRPF31 PRUNE2 PSIP1 PSMA1 PSMA4 PSMB1 PSMB10 PSMB2 PSMB5 PSMB6 PSMC3 PSMD13 PSMD14 PSMD2 PSMD3 PSMD6 PSMD8 PSMG4 PTGES2 PTPN11 PTPRH PTPRK PTPRM PTPRN PTRH1 PUM1 PUM2 PVALB PXDNL PYURF QSOX2 QTGAL QTRT2 RAB10 RAB12 RAB14 RAB15 RAB18 RAB2A RAB39B RAB5A RAB5IF RAB6A RABEP2 RABGGTB RALBP1 RALGAPB RAP1GDS1 RASGRF1 RASSF8 RBBP7 RBM10 RBM42 RBM44 RBM5 RDH5 REEP2 REEP5 RETREG2 RHBDD2 RHBDD3 RHOT2 RIMKLA RIMS1 RIMS4 RIOK2 RNASEH2C RNF103 RNF11 RNF111 RNF128 RNF170 RNF34 RNF6 RNMT RPH3A RPS7 RRAGC RRP1 RTCB RTN1 RTN4IP1 RUFY3 RUNDC3A RUSC1 RUSC2 SBDS SBSPON SCAMP5 SCAND1 SCG5 SCN2B SCN9A SCRN2 SDAD1 SDHB SDHD SEC23A SEC61G SEMA6B SERF2 SERGEF SERINC1 SETD6 SF3B2 SFTPC SGSM1 SGSM3 SH3GL2 SHANK3 SIAH2 SIGMAR1 SIRT6 SKIC8 SLC12A5 SLC22A17 SLC25A11 SLC25A12 SLC25A3 SLC25A30 SLC25A33 SLC25A39 SLC25A4 SLC25A46 SLC29A1 SLC35H1 SLC36A1 SLC36A4 SLC38A10 SLC39A3 SLC39A6 SLC39A9 SLC3A1 SLC45A1 SLC4A10 SLC52A2 SLC6A15 SLC6A17 SLC7A8 SLC9A5 SLC9A6 SMARCB1 SMG9 SMU1 SMYD2 SMYD5 SNAP25 SNAP91 SNCG SNF8 SNRNP70 SNRPD1 SNX10 SNX24 SNX27 SNX3 SOAT1 SPATA7 SPDEF SPG7 SPHK2 SPPL3 SPRED3 SRL SRPRB SRRM2 SRSF7 SSB SSBP4 ST3GAL5 ST6GALNAC6 STARD3NL STAT2 STAU2 STC1 STIP1 STMN2 STMN3 STOML1 STOML2 STRAP STRBP STX8 STXBP1 SUCLA2 SUCLG1 SUGP2 SULT4A1 SUN1 SUPT6H SUSD1 SV2A SYMPK SYP SYT1 SYT12 SYT4 SYTL1 TAGLN3 TARS1 TBC1D7 TCF7 TDRKH TEX22 TEX35 TFIP11 THAP3 THOC1 THTPA THY1 THYN1 TIMCC TIPRL TKT TLE2 TLK1 TM2D1 TM2D3 TM9SF2 TM9SF3 TMEM130 TMEM147 TMEM151B TMEM160 TMEM161A TMEM184C TMEM214 TMEM219 TMEM242 TMEM25 TMEM35A TMEM42 TMEM54 TMEM59L TMEM63B TMEM9 TNK2 TOM1 TRAPPC12 TRAPPC3 TRAPPC4 TRAPPC9 TRIM3 TRMT11 TRMT2A TRMU TRPC4 TRUB1 TSEN2 TSFM TSG101 TSLIG1 TSPAN14 TTBK1 TTC1 TTC33 TTC39C TTC9 TUBA4A TUBA8 TUBB TUBB4B TUBG2 TUBGCP6 TXN2 UBA1 UBAC2 UBE2D2 UBE2G2 UBE2I UBE2O UBE2Q1 UBE2R2 UBE2S UBQLN4 UBXN6 UCHL3 UGCG UGP2 ULK1 UNC80 UPF2 UQCRB UQCRC1 USE1 USP11 USP22 USP33 USP35 USP5 USP7 VAMP4 VAT1L VDAC3 VMA22 VPS18 VPS25 VPS37C VPS37D VSNL1 WAC WASHC3 WASL WDR26 WDR45 WDR45B WDR7 WDR82 WFIKKN1 WNK2 WSB2 XAB2 YKT6 YPEL5 YTHDF2 YWHAB YWHAG ZBTB48 ZC2HC1A ZC3H14 ZC3H15 ZCWPW1 ZFAND5 ZFP64 ZFPM1 ZFR ZFTRAF1 ZMIZ2 ZNF276 ZNF358 ZNF362 ZNF384 ZNF385A ZNF414 ZNF510 ZNF550 ZNF586 ZNF713 ZNF777 ZNF84 ZNRD2 ZSCAN1 ZSCAN9 ZXDC

Column: media-1.xlsx-TableS8_-_TableS8_Gene_module_l-Unnamed_44
Caption: From 11 marmosets (**TableS1**)
Genes (954): AAGAB ABCA3 ABCC2 ABCF1 ABHD1 ABHD2 ACAD11 ACBD6 ACTR3 ADAMTS9 ADK AFF4 AGBL2 AGK AGO2 AGPS AHCYL1 AIRIM AKAP6 AKAP9 AKNA AKR1C2 AKTIP ALDH2 ALDH3B1 ALKBH1 AMN1 ANKLE2 ANKMY2 ANKRD10 ANKRD11 ANKRD12 ANKRD27 ANKRD28 ANO4 ANP32A ANP32E ANTXR2 AOPEP AP1S3 APOA1 AQR ARFGEF1 ARFGEF2 ARHGAP24 ARHGAP29 ARHGAP40 ARHGAP44 ARHGEF6 ARID3B ARID4B ARID5A ARL6IP1 ARMC2 ARSB ASB9 ASXL3 ATAD5 ATG13 ATG16L1 ATG7 ATOSA ATP11A ATP11C ATP1B2 ATP6V0A1 ATRX ATXN2 AXL B3GALT1 B3GNT2 BACH2 BAG4 BARD1 BAZ1A BAZ2A BBS12 BCAT2 BCL2 BCLAF1 BLTP1 BLTP3A BMP2K BMPR1A BOD1L1 BORA BRCA2 BRD1 BRD9 BTBD9 C17orf75 C18orf21 C18orf54 C1orf94 C2 C3orf62 C5AR1 C5orf22 C5orf34 C6orf89 C9orf50 C9orf85 CACUL1 CALU CAMK1D CASP8 CASP8AP2 CAST CAT CAVIN4 CCAR1 CCAR2 CCDC121 CCDC14 CCDC149 CCDC18 CCDC34 CCDC43 CCDC59 CCDC88A CCDC92 CCNC CCNT2 CD226 CD47 CDC14A CDC34 CDC42BPG CDC5L CELF1 CELSR3 CENPQ CEP120 CEP135 CEP152 CEP162 CEP192 CEP250 CEP295 CEP57 CEP97 CERS6 CERT1 CETN2 CFAP20DC CFAP70 CFL2 CGAS CHD1 CHD3 CHEK1 CHKA CHMP2B CHORDC1 CHP1 CIAO1 CISD2 CLASP1 CLDN15 CLEC5A CMAS CMTM6 CNN3 CNNM2 CNOT6L CNTRL COL19A1 COL27A1 COL28A1 COLGALT2 CORO6 CPNE3 CRTC1 CSNK1G3 CSRNP2 CSRNP3 CTBP2 CTDSPL2 CUL3 CXXC5 CYLD CYP51A1 DAP DCAF7 DCLK2 DCLRE1C DCUN1D4 DDX18 DDX21 DDX31 DDX52 DENND1A DHX15 DICER1 DIMT1 DIP2C DLG4 DLST DMXL1 DNAJC8 DNM1L DNMT3A DOCK8 DPF2 DPF3 DPP3 DPP9 DTWD1 DUSP19 EARS2 ECHDC1 EDN2 EDRF1 EEA1 EEF2K EEPD1 EFHC2 EFTUD2 EHMT1 EIF2AK4 EIF2S2 EIF3A EIF3I EIF4EBP2 EIF4ENIF1 ELL2 ELMOD1 ELMOD2 ELMOD3 ELOVL1 ELOVL6 EMID1 ENAH ENDOV ENOSF1 ERC1 ERG28 ERICH5 ERO1B ESCO1 ESF1 ETV6 EXOC5 EYA3 FAM111A FAM114A2 FAM120A FAM13A FAM151B FAM168A FAM91A1 FANCG FAR2 FASN FASTKD1 FAT4 FBXL4 FBXO25 FBXO28 FBXO42 FCER2 FDXACB1 FER FERMT2 FERRY3 FGD4 FGR FHIT FITM1 FITM2 FNBP4 FNIP2 FOXK1 FOXN2 FOXN3 FRRS1 FTSJ3 FYN G3BP1 G3BP2 GABRP GADL1 GALNT6 GALNT7 GAN GATAD2B GCC2 GCSAM GEMIN2 GFPT2 GFRA1 GGA1 GIMAP8 GIN1 GLIPR2 GLMN GLT1D1 GMPR2 GMPS GNAI3 GNB5 GNG2 GNPTG GOLGA4 GOLGB1 GPALPP1 GPATCH11 GPATCH2L GPCPD1 GPR157 GPR180 GPSM2 GRHL3 GRIN1 GSTM4 GUCD1 GYG1 H2AC20 HACE1 HAS2 HAUS2 HCN2 HCRTR2 HEATR1 HELLS HELZ HEMK2 HERC1 HERC4 HIBCH HIF1A HMGCL HMGN1 HMGXB3 HMGXB4 HNF4G HOMEZ HPS1 HTR1D HUWE1 IARS2 IDE IFIT3 IFNAR1 IFT52 IFT81 IGSF11 IGSF6 IL10RB IL1RAPL2 IL20RA IL3RA IL6ST INPP4A INPP5F INPPL1 INTU INVS IPCEF1 IPO11 IPO9 IQCB1 IQCE IQCN IREB2 IRX1 ITGBL1 ITSN2 IVD JAZF1 JOSD1 JPH3 JSRP1 KANSL1L KAT6B KAT7 KCND1 KCNT2 KCTD13 KDM7A KIF1A KIF23 KIF27 KIN KLF12 KLHDC1 KLHL36 KMT2B KMT2E KRCC1 KSR1 KTN1 L3MBTL1 LAT2 LCP2 LDLRAD4 LEMD2 LETM1 LETMD1 LIFR LIMCH1 LIN28B LIN7C LMAN2L LMBR1 LMBR1L LMBRD2 LNPEP LOXL3 LPP LRIG1 LRP11 LRP4 LRRC1 LRRC14 LRRC34 LRRC4B LRRC8A LRRIQ4 LTBP1 LYAR MACF1 MAGEF1 MALT1 MAML2 MAML3 MAN1A2 MAP3K3 MAP4K3 MAP7D3 MAPK14 MAPK6 MAPK8IP1 MARCHF7 MARCHF8 MATN2 MBD4 MCAT MCM10 MDM4 MECR MED16 METAP1 METTL25 METTL8 MEX3C MFN1 MGAT4C MICU3 MID1 MIER1 MIGA1 MILR1 MIS18BP1 MITD1 MLF1 MLLT3 MLXIP MMP24 MOK MON1B MORC2 MORF4L1 MOSPD2 MPHOSPH10 MPHOSPH8 MRAP2 MRPL16 MRPL50 MRPS23 MRPS35 MRTFA MSANTD4 MSH3 MTARC1 MTDH MTERF1 MTMR8 MYDGF MYH14 MYO16 MYO9A N4BP2L2 NAA25 NAB1 NANP NAP1L3 NAPG NAV1 NCAPD3 NCF2 NCK1 NCKIPSD NCOA2 NDST4 NEK1 NEK11 NEK7 NFAT5 NFATC2 NFATC2IP NFE2L2 NFKBIA NFXL1 NHEJ1 NHSL1 NHSL2 NIN NIPA2 NLRP1 NMT1 NOL6 NOSIP NPLOC4 NPPA NRIP1 NSMAF NSRP1 NSUN7 NTF3 NUB1 NUDCD1 NUDCD3 NUFIP2 NUMB NUP107 NUP88 NXPH2 OBI1 OCA2 ODF2L OGFRL1 OPALIN ORAI1 ORC2 OTUD4 OTUD7A OXSR1 P4HA1 PAICS PAK2 PALB2 PALS1 PANK3 PARD3B PARG PARP2 PAWR PAX5 PAX6 PBDC1 PCGF5 PCNX1 PDCD10 PDE4A PDK1 PER3 PEX3 PGAP1 PGLYRP2 PHACTR2 PHAF1 PHC2 PHF8 PHKB PIAS1 PIAS2 PIDD1 PIGF PIK3C2G PITHD1 PITRM1 PLAAT1 PLAGL2 PLD5 PLEKHA2 PLEKHF2 PLEKHM2 PLPPR1 PLS1 PLS3 POC1B PODXL2 POLE2 POLE3 POLR1F POPDC1 POR PPFIA1 PPIG PPP1R12B PPP1R21 PPP2R1B PPP2R3A PPT2 PREX1 PRIM2 PRKAB1 PRKAR1B PRKCA PRMT3 PRMT9 PRNP PROSER1 PRP4K PRPF40B PRPH2 PRR3 PRRC2B PRRX1 PRTG PSD3 PSME3IP1 PSMF1 PSMG1 PTBP2 PTEN PTPA PTPN14 PTPN18 PTPN22 PXK PYROXD1 R3HCC1L R3HDM4 RAB11FIP3 RAB11FIP4 RAB22A RAB3GAP1 RAB3GAP2 RAB3IP RABL3 RAD21 RAD51B RAD54L2 RAD9A RAF1 RALGAPA1 RALGPS2 RAP1A RASSF1 RB1CC1 RBM34 RBM43 RCBTB1 RCL1 RECQL5 REL RESF1 RETREG3 REV1 RFC1 RFWD3 RFX1 RFX2 RHEB RHNO1 RHOD RHOU RIMS3 RIPK1 RLIG1 RMDN2 RMP64 RNF115 RNF139 RNF168 RNF20 RNF213 RNF24 RNF38 RPRD1A RPS6KA3 RRBP1 RRP15 RSRC1 RUFY1 RUVBL2 RWDD1 RWDD2B SAMD11 SAXO6 SCAF11 SCIMP SCIN SCMH1 SDR9C7 SEC23IP SEC24B SEC31A SEL1L SELENOS SENP1 SENP6 SERBP1 SERINC3 SESN3 SETD2 SETDB1 SF3A3 SFMBT1 SFPQ SGIP1 SGO2 SH2D2A SH3BP2 SHFL SHOC1 SIMC1 SIRT1 SKA2 SKAP2 SKIC3 SLC13A1 SLC15A5 SLC16A4 SLC17A5 SLC18B1 SLC22A15 SLC25A20 SLC25A36 SLC27A4 SLC35D1 SLC35E3 SLC45A4 SLC49A3 SLC49A4 SLC4A5 SLC67A2 SLC6A6 SLC9A2 SLCO4C1 SMAD5 SMARCA4 SMARCC2 SMC5 SMG5 SMG6 SMIM7 SMNDC1 SMURF2 SMYD4 SNAP29 SNW1 SOS2 SOX4 SP140 SPARCL1 SPATA1 SPATS1 SPEN SPIDR SPMAP2L SPRED1 SRBD1 SRF SRPRA SRRM1 SSBP2 SSX2IP ST3GAL6 STAG2 STARD9 STAT3 STK3 STK38 STK4 STMP1 STN1 STON2 STOX2 STX1B SUB1 SUPT7L SUV39H1 SYCP2 SYNJ1 TADA1 TAF15 TAF2 TAGAP TAOK1 TARS3 TASOR2 TASP1 TAX1BP1 TBC1D2 TBC1D5 TBC1D8 TCEA3 TCEAL5 TCF7L1 TCOF1 TCTN2 TDG TECPR2 TEFM TESK2 TESPA1 TFRC THAP8 THAP9 THRAP3 TIMM44 TIMP3 TINAG TMA16 TMCO4 TMED5 TMEM11 TMEM116 TMEM132C TMEM135 TMEM236 TMEM237 TMEM244 TMEM39A TMEM62 TMEM63C TMEM65 TMEM71 TMEM87A TMOD2 TNFSF10 TNNI1 TNPO1 TNPO2 TNRC18 TNRC6B TNS1 TOP2A TPMT TPR TPST1 TREML2 TRIM14 TRIM24 TRIM33 TRIM35 TRIM38 TRIM4 TRIM9 TRIP11 TRIP12 TRIP4 TRIP6 TRMT5 TRPC6 TRPS1 TSC22D2 TSHZ2 TSPAN11 TTC21B TTI2 TULP3 TULP4 TXLNG UBA5 UBA6 UBE2E3 UBE2K UBL3 UCHL5 ULK2 URM1 USF3 USP15 USP24 USP37 USP40 USP42 USP44 USP46 USP47 UST UTP25 VANGL1 VAPA VASH1 VGLL4 VHL VIPAS39 VIRMA VMP1 VPS26A VPS37A VPS41 VPS53 VPS8 VRK3 VSTM4 VWA5A WBP4 WDFY2 WDR19 WDR3 WDR76 WEE1 WNK1 WNT2B WSB1 XIAP XKR7 XPNPEP3 XRCC6 XYLB XYLT2 YEATS4 YTHDF3 YWHAE YY1 ZBTB40 ZBTB7A ZC3H12A ZC3H12C ZCCHC17 ZDHHC3 ZDHHC8 ZER1 ZFAND4 ZFP90 ZHX1 ZHX3 ZKSCAN1 ZKSCAN4 ZKSCAN5 ZMYM2 ZMYM4 ZNF157 ZNF18 ZNF189 ZNF217 ZNF224 ZNF267 ZNF268 ZNF318 ZNF354C ZNF407 ZNF415 ZNF438 ZNF44 ZNF518A ZNF565 ZNF599 ZNF605 ZNF624 ZNF644 ZNF667 ZNF669 ZNF746 ZNF800 ZNHIT6 ZSCAN25 ZZEF1

Column: media-1.xlsx-TableS8_-_TableS8_Gene_module_l-Unnamed_45
Caption: From 11 marmosets (**TableS1**)
Genes (853): A3GALT2 ABAT ABCA5 ABI2 ABLIM2 ABLIM3 ABTB3 ACADSB ACE ACTN2 ACTR3B ADAM2 ADAMTS10 ADAMTS3 ADAMTS8 ADCY3 ADCY8 ADCYAP1 ADGRF4 ADORA2A ADRA1B ADRA2B ADSS2 AFDN AGAP2 AGL AHSA1 AHSG AK5 AKAP14 ALCAM ALOX15 AMN ANKDD1A ANKEF1 ANKS1A AP3B2 AP3S1 APBA1 API5 AQP3 ARHGAP20 ARHGAP6 ARHGEF3 ARHGEF9 ARK2N ARMC6 ARMC9 ARPP19 ARPP21 ARX ASAP2 ASB13 ASGR1 ASGR2 ASPHD2 ASS1 ATG101 ATL2 ATP2B1 ATP2B2 ATRNL1 AXIN2 AZIN2 B3GAT2 B3GLCT B4GALNT1 B4GALT3 BAG5 BAIAP2 BAIAP2L2 BARHL2 BARX2 BDNF BEGAIN BHLHE22 BHLHE40 BHMT BMAL1 BRF2 BRINP2 BRMS1L BSPRY BTBD3 BTBD8 BTC BTRC C12orf75 C1D C1QL3 C1QTNF2 C1orf52 C2CD2 C2CD2L C2orf80 C5orf46 C8A CA10 CA11 CA4 CA8 CAB39L CABIN1 CABP1 CACHD1 CACNA1B CACNA1F CACNA2D1 CACNA2D2 CACNB1 CACNB3 CADPS2 CAMK1 CAMK1G CAMK2A CAMK2D CAMK2G CAMKK1 CAMSAP1 CAP2 CARMIL2 CARMIL3 CARTPT CASQ2 CBLN2 CBLN4 CCDC136 CCDC3 CCDC47 CCDC82 CCDC85A CCDC88C CCKBR CCM2 CCNH CDC40 CDK17 CDK5RAP1 CDKL2 CDKL5 CDKN1B CDKN2A CDR2L CELF3 CELF4 CELSR2 CENPV CHAT CHCHD6 CHGB CHODL CHRD CHRNA2 CHRNA3 CHRNA4 CHRNA5 CILK1 CIPC CIT CLVS1 CMIP CNIH3 CNKSR2 CNRIP1 CNTN3 CNTN6 CNTNAP4 COCH COG1 COL5A1 CORO2B CORT CPLX3 CPNE4 CPNE5 CPNE7 CPNE8 CRABP1 CREG2 CRHBP CROT CRYBB3 CRYGD CRYM CS CSGALNACT1 CST6 CSTF3 CUL4B CUX1 CXXC4 CYB561D1 CYFIP2 CYP1A1 CYP26A1 CYP2E1 CYRIA DAB1 DACH1 DACH2 DACT1 DAGLA DAPK1 DCAF6 DCBLD1 DCK DCXR DDN DEFB136 DENND2C DGAT2 DGKB DGKD DLC1 DLD DLEU7 DLG3 DLK2 DLX1 DLX2 DLX6 DNAL4 DNPH1 DOCK4 DPCD DPF1 DPP6 DPY19L2 DRC5 DRD2 DRD3 DSG3 DUOXA1 DUSP14 DUSP22 ECM1 EEIG2 EFCAB10 EFCAB5 EFHD2 EFNB2 EFR3B EGR3 EGR4 ELAPOR2 EMX1 ENSA ENTPD3 EPB41L2 EPB41L4B EPHA10 EPHA5 EPHA8 EPHX4 EPN3 EPS15 ERBB4 ERICH2 ESR2 ESRP1 EXTL2 FABP3 FAM117B FAM131A FAM174B FAM237A FAM3C FAM81A FBLN7 FBXL2 FBXO27 FBXO3 FBXW7 FEZF2 FGF12 FGF13 FGF5 FHAD1 FHL2 FIG4 FILIP1 FKBP1A FMNL3 FOXK2 FOXO1 FOXO3 FOXP4 GABRA4 GABRA5 GABRQ GABRR1 GAD1 GAD2 GALNT14 GALNT17 GALNT18 GATA3 GBX2 GCG GDPD5 GFRA2 GFRA3 GFY GHRL GINS3 GIPC2 GJD2 GLCCI1 GLCE GNAL GNG7 GPD1L GPD2 GPR107 GPR158 GPR22 GPR39 GPR83 GRAMD1C GRB2 GRIA1 GRIA3 GRIA4 GRIK1 GRIN2D GRIN3A GRIP2 GRK3 GRM1 GSG1L GSTA4 GTF2A1 GUCY1B1 HAPLN1 HBQ1 HCN4 HECW1 HIVEP1 HIVEP2 HMCES HPCA HPCAL1 HPGD HPSE2 HRH2 HRH3 HS3ST1 HS3ST2 HS3ST5 HSPH1 HTR2A HTR5A HTR6 ICAM5 IFFO1 IFT57 IGFBP4 IGSF8 IL18R1 INSRR IPO5 IQCJ IQCJ-SCHIP1 IQSEC2 IRAG1 IRX5 ISM1 JAKMIP1 JPH1 KALRN KBTBD2 KCNB1 KCNC1 KCNC3 KCNG3 KCNH1 KCNH2 KCNH3 KCNIP1 KCNIP2 KCNJ4 KCNK1 KCNK12 KCNK3 KCNMB4 KCTD17 KDF1 KIAA0319 KIAA1217 KIF5C KIFC3 KIT KLF10 KLF9 KLHL1 KLHL13 KLHL14 KLHL2 KLHL23 KNDC1 KPNA5 KRT17 KRT80 L1CAM LAMP5 LDB2 LHX6 LHX9 LINGO1 LMO1 LMO3 LMO4 LMTK2 LNP1 LNPK LPL LRFN2 LRP12 LRRC4 LRTM2 LYPD6 LYPD6B LYSMD2 LYSMD4 LZTS1 LZTS3 MAGI3 MAL2 MAN1A1 MAOB MAP1S MAP2K1 MAPK4 MAPRE3 MAST3 MCHR1 MCOLN2 MDH1B MEF2D MEIS2 MEIS3 MEPE MET METTL21A METTL9 MICAL2 MINK1 MKX MLIP MLLT1 MMD MME MMP15 MMP17 MN1 MPP7 MRAS MSANTD1 MSC MTCL1 MTPN MUCL1 MYCN MYH6 MYO1A MYO1B MYO5C MYPOP NAP1L1 NCALD NCK2 NCOA1 NDFIP2 NECAB3 NECTIN1 NECTIN3 NELL1 NEURL1 NEUROD6 NFYC NGEF NGFR NHS NKRF NKX2-1 NMRK1 NPAS2 NPM2 NPTX1 NPTXR NPY NR1D2 NR2F1 NR2F2 NR3C2 NR4A2 NR4A3 NRN1 NRSN2 NSD2 NSG2 NTAN1 NTNG1 NTNG2 NTRK1 NUAK1 NUDT11 NUP210 NWD2 NXPH3 NXPH4 OLFM1 OLFML2B OPN4 OPRK1 OPRL1 OSBP2 OSBPL8 OSTN OTOF OTOS OTUB2 PARD6A PARP1 PATJ PBX3 PCDH8 PCSK2 PCYOX1L PDE1A PDE7B PDGFD PDIK1L PDP1 PDS5B PDZRN3 PEA15 PELI1 PENK PFKP PHLDB3 PHYHIP PID1 PIK3R1 PKIA PKIG PKNOX2 PKP1 PLAGL1 PLCB1 PLCB4 PLCD4 PLCH1 PLEKHA6 PLEKHD1 PLEKHG1 PLK2 PLPPR3 PLPPR5 PLXNA1 PMEPA1 POSTN PPM1J PPP1R16B PPP1R17 PPP1R1B PPP4R3B PRAG1 PRDM11 PRDM12 PRDM8 PREP PRICKLE1 PRKAG2 PRKCB PRKCD PRKCG PRLHR PROKR2 PRRT2 PSEN2 PSTPIP1 PTER PTGER3 PTGFRN PTGS1 PTH2 PTHLH PTK2B PTPN3 PTPN5 PTPRO PWP1 RAB17 RADIL RADX RAP1GAP2 RAPGEF2 RAPGEF4 RAPGEFL1 RAPH1 RASAL1 RASGEF1A RASGRF2 RASGRP1 RASGRP2 RASL11A RASL11B RASSF5 RBFOX3 RBM14 RDH12 RERE RETREG1 RGMB RGS14 RGS3 RGS4 RGS6 RGS8 RGS9 RHCG RIC8B RIMBP2 RIN1 RND1 RNF145 RNF207 RORB RPRML RRAGB RSPO2 RSPO3 RTN2 RTN4R RTN4RL2 RUNX2 SATB1 SATB2 SBK1 SCN1A SCN2A SCN3A SCN4B SCRT1 SDK2 SEC14L1 SEC61A2 SEMA3E SEMA3F SEMA4F SEMA5B SEMA7A SEPTIN11 SEPTIN6 SETD3 SFXN3 SGCB SGCG SGPP2 SH2D5 SH3RF2 SHD SHF SHH SHISA7 SHISA9 SHISAL2B SIPA1L2 SIX3 SLC12A1 SLC12A8 SLC16A2 SLC17A6 SLC17A7 SLC1A6 SLC24A3 SLC24A5 SLC25A14 SLC25A17 SLC25A22 SLC2A8 SLC30A3 SLC32A1 SLC33A2 SLC35D3 SLC35F1 SLC38A11 SLC5A7 SLC60A1 SLC6A1 SLC6A7 SLC9A3 SLIT1 SLIT3 SLMAP SMARCA1 SMARCA2 SMARCD3 SMIM2 SMIM43 SNAP47 SNCA SNX16 SOAT2 SORBS2 SORCS3 SP9 SPATS2 SPATS2L SPEG SPMIP6 SRPK1 SSBP3 SSC4D SST ST6GAL2 ST7 ST8SIA3 STAC2 STAMBPL1 STARD10 STC2 STEAP2 STRIP1 STRIP2 STUM STX6 STXBP6 STYK1 SUPT5H SURF2 SUSD4 SV2C SYBU SYN2 SYNDIG1 SYNDIG1L SYNPO SYNPR SYNRG SYT13 SYT17 SYT5 SYT9 SYTL5 TACC3 TACR1 TAFA2 TAFA4 TAMALIN TBC1D30 TCF7L2 TEF TEKT2 TENM1 THOC3 THRA THRB TIAM2 TIGD1 TINCR TLCD3B TLE1 TLE4 TLL1 TMEFF2 TMEM106C TMEM158 TMEM178A TMEM255B TMEM41A TMPRSS4 TOMM34 TOMM70 TOX TOX2 TPD52L1 TPGS2 TPM1 TPM3 TRERF1 TRHDE TRIM46 TRIM7 TRIM72 TRIO TRPC3 TRPM8 TSC22D1 TSC22D3 TSHZ3 TSPAN13 TSPAN2 TSPAN5 TSPOAP1 TSPYL2 TTC22 TTC7B TTC8 TTC9B TTI1 TUBB2A TUSC3 TXLNB TYRO3 UAP1 UBA2 UBASH3B ULK3 UNC5A UPB1 USF1 USF2 USH1C USP2 VAV3 VIP VIPR2 VSIG8 VSTM2A VSTM2L VWC2 VWC2L WDR47 WHRN WIF1 WIPF3 WNT10A WNT10B WNT3 WNT4 XK YJEFN3 ZBTB11 ZBTB7C ZC4H2 ZCCHC12 ZDHHC14 ZDHHC23 ZFHX3 ZIC1 ZIC3 ZIC4 ZMIZ1 ZMYND11 ZNF185 ZNF248 ZNF331 ZNF365 ZNF385B ZNF423 ZNF503

Column: media-1.xlsx-TableS8_-_TableS8_Gene_module_l-Unnamed_46
Caption: From 11 marmosets (**TableS1**)
Genes (731): AASDH ABI3BP ACBD4 ACSBG1 ACSL3 ACTR5 ADAM11 ADAM23 ADAMTS14 ADAR ADGRG3 ADI1 AFF2 AGMAT AGPAT5 AGTPBP1 AIF1L AJAP1 AK3 AKR7A2 ALG2 ALPK2 ALS2CL AMBRA1 ANGPTL4 ANKFN1 ANKRD16 APOM AQP8 ARAP3 ARFIP1 ARHGAP12 ARHGAP23 ARV1 ASB3 ASCC2 ASIC1 ASNS ASPHD1 ATF1 ATF6 ATP6V0A2 ATP6V1D ATR AVL9 AVPI1 BANK1 BBS7 BDH1 BECN1 BICRA BLTP2 BMAL2 BMS1 BNIP3 BRWD1 BTBD17 C15orf40 C19orf12 C5orf24 CACNA1E CALCRL CAMSAP2 CAP1 CAPN10 CARD18 CARS2 CASTOR1 CBL CBR4 CBX5 CCDC125 CCDC158 CCDC191 CD24 CD320 CDC42BPB CDCA7L CDH22 CDIN1 CDK1 CDKL1 CENPI CENPP CEP78 CEP85 CHD8 CHM CHRND CHST11 CHST9 CLBA1 CLCN3 CLEC17A CLGN CLIC3 CLNS1A CLOCK CLP1 CLXN CMA1 CMC4 CNBD2 CNDP1 COG5 COL26A1 COL3A1 COL4A2 COL9A1 COMMD2 COPS2 COPS8 COQ2 COX15 CPS1 CRADD CRIM1 CRIPT CROCC CSGALNACT2 CSTF2 CTC1 CTCF CTDNEP1 CTNS CTSV CWF19L2 CXorf58 CYGB CYP46A1 CYP4F2 DAPK3 DCLRE1A DDI2 DDX11 DDX23 DEFB124 DHDH DIAPH1 DKK2 DLL3 DNAAF1 DNAJA4 DNAJC18 DNAJC25 DNLZ DNMBP DNTTIP2 DOP1A DPM1 DSP DSTYK DUS3L DUSP11 DYNC2I1 DZIP1 EBAG9 EEF1AKMT1 EEFSEC EIF1AD EIF3J EIF5 ELF2 ELP6 EML6 ENKD1 ENPP1 ENPP6 ENTR1 EPB41L5 EPS8 EPSTI1 ERBB3 ERCC4 ERICH1 ERLIN1 ESAM ESYT3 EXO1 EXOSC4 FAAH2 FAAP100 FAM110B FAM149A FAM184B FAM194C FAM227B FAM53A FAXC FBF1 FBXW4 FCHO2 FER1L5 FES FGD1 FGD6 FGL1 FLCN FLT3 FLVCR2 FN3K FRA10AC1 FRMD8 FSTL1 FXR1 FYCO1 FZD2 GALNTL5 GASK1A GATB GBE1 GCC1 GCDH GCKR GEMIN4 GEMIN5 GFOD1 GFPT1 GGA3 GHR GID4 GK5 GLG1 GLI4 GLIS2 GLS2 GML GOLM1 GORAB GORASP2 GPR160 GRHL1 GRIN2C GRK4 GSTK1 GTF2A1L GTF2B GTF2H4 GTPBP3 GZMK HAAO HADH HAMP HCCS HDAC10 HDIP1 HDLBP HEATR6 HECTD4 HERC6 HGD HMGN3 HNRNPAB HNRNPC HNRNPD HNRNPK HNRNPUL1 HPS3 HPS5 HROB HS3ST3A1 HSBP1 HSF4 HSPA4L HTR7 HTRA4 ID4 IDNK IFIT2 IFITM10 IGF2BP3 IGF2R IL10RA IL6 IL6R ILRUN IMP4 ING2 ING3 INTS11 INTS15 IRF2BP2 IRF2BPL ISCA2 ITGA7 ITK ITPKC ITSN1 JPT2 JRK JUP KAT2B KATNBL1 KBTBD12 KDM4B KIAA1191 KIF5A KIZ KLHDC2 KLHL33 L2HGDH L3MBTL3 LAMA3 LAMB1 LAMP1 LCA5 LDLR LEF1 LENG1 LHCGR LIN52 LINGO3 LIPT1 LMF2 LMTK1 LONRF1 LOXL2 LPCAT1 LPIN1 LRP1 LRRC39 LURAP1 LURAP1L MACROD1 MALSU1 MAP2K6 MAP3K1 MAPKAPK5 MATCAP1 MBOAT2 MCM9 MCMDC2 MCOLN3 MDC1 ME3 MED1 MED14 MED4 MEIKIN METTL23 METTL4 MICOS13 MINDY3 MISO1 MLEC MLH1 MMP16 MMUT MNS1 MOB1B MORC3 MPND MRAP MRE11 MRPS16 MRTFB MST1R MTA2 MTF1 MTFR1 MTM1 MTO1 MTRR MUSK MVB12B MYBPC2 MYH15 MYH3 MYNN MYO19 MYO3A N4BP2 NAA20 NAALADL2 NALF2 NAPRT NAPSA NARS2 NAT16 NBEAL2 NCKAP1L NCOA4 NEK6 NEU4 NF1 NF2 NFATC4 NFIL3 NGF NHLRC3 NID1 NKAP NKAPL NLRP5 NME5 NME7 NMT2 NOP9 NOTCH2 NOX1 NPSR1 NPW NR4A1 NRDE2 NRP1 NSMCE4A NSUN3 NT5C1A NT5DC2 NUDT17 NUP205 NUP58 NUPR2 ODR4 OGDH OIP5 OPHN1 OSBPL1A OSCAR OSMR OTOGL OXNAD1 PADI6 PAPOLG PAQR8 PARP10 PARP15 PATL2 PCDH19 PCMTD1 PCTP PDE10A PDLIM1 PDZD7 PEDS1 PEX5 PEX6 PFDN1 PGAP6 PGBD1 PGLS PIGA PIGG PIGN PIK3R4 PIWIL4 PKHD1L1 PKP4 PLA2G6 PLCB3 PLCG2 PLEC PLEK2 PLXDC1 PMP2 PNISR POLI POLR1B POLR3K POLRMT POPDC2 PPM1D PPP1R13L PRDM4 PRDM5 PRKD3 PRKG2 PRKRIP1 PROX2 PRPF4 PRPF6 PRR36 PRRC1 PRSS41 PSEN1 PSMD11 PSMG2 PTGES3 PTK7 PTPN7 PTPRCAP PTTG1IP PUS1 PUS7L PXMP2 PYHIN1 QRICH1 QTRT1 RAB30 RAB38 RAB9A RABEPK RAD52 RAP1B RAPGEF1 RAPGEF3 RASIP1 RASSF9 RBBP5 RBL2 RBM24 RBM48 RCSD1 RDH11 REC114 REEP1 RFX7 RFXAP RGN RHOJ RIN3 RIOK3 RIPOR1 RMND5A RMND5B RNF121 RNF149 RNF180 RPRD1B RPS19BP1 RSBN1L RSPRY1 RTF2 RUNDC1 SAAL1 SAC3D1 SAMD4B SAP30L SASH3 SAYSD1 SCAF4 SCCPDH SCN5A SCNN1A SCRN3 SDC4 SDHAF3 SDHC SEC14L5 SEC22B SECISBP2 SEPSECS SERINC2 SESTD1 SFR1 SGCD SGF29 SH3PXD2A SHARPIN SHISA2 SIAE SIAH3 SIL1 SIRT2 SLC16A14 SLC17A8 SLC22A31 SLC25A15 SLC25A35 SLC26A9 SLC2A10 SLC30A7 SLC35A5 SLC35B4 SLC35E1 SLC38A6 SLC7A1 SLURP2 SMIM15 SMIM20 SMPDL3A SNED1 SNRNP48 SNX2 SOBP SOCS5 SOCS7 SOX2 SPATA24 SPINK8 SRP9 SRR SRSF12 STAC STAM2 STBD1 STIM1 STK16 STK24 STMN4 STRADB STXBP4 STYX SUPV3L1 SVEP1 SWSAP1 SYNCRIP SYNE3 SYNM SZRD1 SZT2 TAF3 TAFA1 TAPBP TBC1D14 TBC1D16 TBCK TBXA2R TCF20 TDRD7 TECTA TEKT5 TENM3 TEX10 TFF3 TG TGFBR3L THAP10 THOC2 TIMM17A TIPARP TJP1 TM4SF5 TMCC3 TMEM106B TMEM107 TMEM120A TMEM169 TMEM170B TMEM61 TMEM87B TMEM94 TMPRSS13 TNFAIP8 TNFSF9 TNRC6C TOMM40 TRAM2 TRIM22 TRIM37 TRIM62 TRIR TRMO TRNAU1AP TRPM1 TSEN54 TSPAN1 TSPAN3 TSPAN33 TTC13 TTC16 TTC23 TTC23L TTC4 TTLL5 TUBE1 TXNDC16 TXNDC9 TYRP1 UBA3 UBE2D4 UBE2QL1 UBE4A UBN2 UGGT1 UPF1 USP14 UTP18 VAV2 VPS4B VTA1 VTI1A WARS2 WAS WBP11 WDR43 WDR48 WDR55 WNT16 WRN WTAP YAP1 YDJC YES1 YIF1B YIPF1 YPEL2 ZBED11 ZBTB25 ZBTB41 ZBTB46 ZC3H18 ZCCHC4 ZDHHC1 ZDHHC17 ZDHHC24 ZFAND1 ZFHX4 ZFP1 ZFYVE16 ZIC5 ZNF106 ZNF165 ZNF205 ZNF225 ZNF227 ZNF23 ZNF280C ZNF283 ZNF300 ZNF426 ZNF449 ZNF473 ZNF48 ZNF483 ZNF511 ZNF514 ZNF529 ZNF554 ZNF564 ZNF571 ZNF583 ZNF585B ZNF613 ZNF615 ZNF711 ZNF791 ZNF821 ZNF850 ZNF862 ZNRF3
